Paper: PMC10530500
Source: Rummagene, which extracts columns of genes from supplementary tables. Genes are given as human symbols even where the study used another organism, and not in the table's order.

Column: v1.xml-Table_1-Gene
Genes (15): SLC2A1, SLC8A1, SLC10A2, NPC1L1, SLC6A2, SLC8A2, SLC8A3, SLC6A4, SLC34A2, SLC1A2, SLC6A3, SLC1A3, SLC2A4, SLC9A1, SLC1A1

Column: v1.xml-Table_1-Protein
Genes (13): SLC1A3, SLC8A2, SLC8A3, SLC2A1, SLC8A1, SLC1A1, SLC2A4, SLC6A4, SLC1A2, SLC9A1, SLC10A2, NPC1, SLC6A3
